Source: Rummagene, which extracts columns of genes from supplementary tables. Genes are given as human symbols even where the study used another organism, and not in the table's order.

Genes (8): ANXA1, AXIN2, CIBAR2, ERMARD, ESD, FAT4, IFT43, MRPL36
Column: v1.xml-Table_2-Genes

Paper: PMC4864963
